Paper: PMC8125073
Source: Rummagene, which extracts columns of genes from supplementary tables. Genes are given as human symbols even where the study used another organism, and not in the table's order.

Column: mSystems.00163-21-st001.xlsx-C_albicans_1_óra-genes
Caption: Reviewer comments
Genes (25): PECAM1 SLC25A18 EGR1 AKAP19 C6orf163 TMEM81 REM2 BGN SPRY4 INA HCAR2 ACTBL2 TBC1D3H NBPF19 LEF1 SERPINB13 TSSK6 FGFBP3 SP140 MAPK15 GNG7 TMPRSS11E RERG MYO5C AGMAT

Column: mSystems.00163-21-st001.xlsx-C_albicans_6_óra-genes
Caption: Reviewer comments
Genes (563): NT5M MRGPRX4 ZNF30 SRCIN1 BMF PROX1 ANKRD1 TFCP2L1 TNFAIP2 CLDN14 TMEM158 SLC2A10 ZNF433 ERRFI1 NUTM2D HDAC9 NR4A1 KATNAL2 IL1RAP KDM4D EXOC3L1 KCNJ12 ARHGEF38 ZKSCAN7 BACH1 SOX2 CYSRT1 TLR1 KDM3A NFKB2 STRADA FBXO32 TP73 GPRASP1 TGFA PADI1 CXCL1 ASB2 MAPK15 BSN CGB5 ARHGAP28 IL24 PKDCC INHBA SOCS3 ANKRD37 VN1R1 IZUMO4 SELENBP1 PPL GRAMD1B LRRC61 DNAH1 ANGPTL4 SMARCD3 EREG ETS1 RNF19B HS3ST2 DHX58 OSGIN1 PFKFB3 RNASEL PCSK1 RND3 MMRN2 VAV3 GOLGA8Q HSD11B1 KLLN LAMB3 RTL9 FN3K SLC2A14 PRKG2 ADORA1 CIMAP1C RIMBP3 NOXRED1 TRAM1L1 SERPINB2 RNF24 BDKRB1 OR2A7 SMIM10L2A STOX2 ZC3H12C MSH5 ADAM22 STAG3 NR4A2 BNIP3 RFLNA CCL20 ACTL10 CXCL8 MAGI2 CPLANE2 NTF4 TBX6 GPRC5A ARL4A PPIAP40 USP18 LTB SAMD4A TMEM156 CROCC RGCC PHLDA1 GPR3 TIFA NRIP2 ANKRD34A CCDC8 TCAF2 CSF3 AMH EGLN3 CAPN14 DDR2 MAML3 HSPA1L NAMPT PANX1 ZNF736 GFPT2 SUSD6 DMBT1 VASH2 CRYAB TRPM6 RAB7B SNAPC1 TNIP1 BMP2 PCDHAC1 LHX4 MXRA8 FOSB YJEFN3 RBP5 TMEM232 TCEANC PGBD4 PPP1R3B TAS2R4 IL6 EDN1 WNT9A TIMP4 CYGB ICAM1 MN1 WDR88 F2RL2 DUSP19 MASP2 ATF3 MUC19 IP6K3 PCDH9 ITPKA ZNF517 PTPN22 ZBED3 NDRG1 RFESD USP51 UCP2 TMEM119 EPHB3 KANK4 SLC16A5 DENND2A PDZK1IP1 C8orf48 SDCBP2 RIMBP3C S1PR3 PAG1 FAM78A N4BP3 STX11 MAFG GRTP1 MAP10 FAM227A ADAMTS15 MRGPRX3 PNMA8A IL36G CXCL5 C11orf96 SHOC1 ENO2 PALMD CD55 ZFP3 MAP2K6 MSX1 CGB2 SULF1 AK7 CCDC183 PLAUR DUSP1 CSRNP1 SAMD15 LGALS7 IFIT1 AKNAD1 INSIG2 LZTS1 ZNF607 KCNS2 SLITRK6 ZNF311 ZBTB7C RIMBP3B VNN1 PTHLH TMEM184A AVPI1 ZNF697 LYLDT1 CORO6 MAFF PHLDA2 RASD2 PRRG3 PRRT3 TCHH PTX3 WNK4 TMC4 ZNF347 IL1A DUSP9 P4HA1 TFPI2 HBEGF MYEOV ZNF774 CPT1C GOLGA8O MYOM3 NFKBIE ANKRD35 NEB IGFBP5 PHYHIP H2BC15 GABRE KDM7A NFKBIZ BIRC3 PDLIM3 HIF3A CALHM5 C20orf96 HOXA4 RCOR2 NFKB1 PLAC1 APOM INKA2 APLN BOLA2-SMG1P6 ACKR3 CD83 FLG ZNF19 GOLGA8H BHLHE40 TNF ACCS SPIRE2 G0S2 KCNJ5 UGCG NWD1 PPIF ACACB TSPAN10 INHBB CATSPER2 KBTBD11 KLHL3 PIK3C2B RASSF10 ANK1 KCTD11 IL13RA2 FSTL4 RELT IER3 CDC42BPG ATP8A2 CCDC73 GATA3 NFATC2 RNF144B DDX47 SDR16C5 GPR173 RASL11B RCSD1 CFB NR4A3 VSNL1 ZNF488 DUSP6 SESN1 SPRY4 MANSC1 PIGZ JPH4 ZNF546 DUSP4 FOS RAB36 ZNF287 HENMT1 JMJD7-PLA2G4B DNMT3B MRPS24 CSGALNACT2 IPMK TNS2 SPRY3 STC1 DEPP1 TNNI2 SLC9A5 TRPV3 SYNC GRIK1 GLDN PMAIP1 PIGA PLIN4 AVIL NYNRIN MFNG ACVR1C F8A2 C3orf52 PLOD2 SAMD10 SLC2A12 CCDC88B SLC16A12 ESM1 PADI3 TRIB1 MAP3K8 TXNIP TLR2 ARG2 PRKCQ PCDHGA12 PGF EGLN1 ZSCAN31 ZNF506 SCAMP5 NUTM2A SKIDA1 ZNF442 SDC4 EGR3 PIK3R3 NAIF1 LASP1NB TNFAIP8 LARGE2 ATOH8 NHLH2 DRP2 FLRT3 FILIP1L TNFAIP6 EPPK1 PRDM1 FST JUN ANKRD65 SPRY1 CNTNAP2 PJVK CXCL3 HDDC3 KLF6 FOXO1 ZC3H12A CSF2 ZNF695 PNRC1 PAK6 GLRX TNFRSF21 ZNF154 ZSCAN23 PCDH18 NIPSNAP3B TNIP3 ZNF233 BCL3 SDC2 SLC2A11 ARHGAP30 ADAM8 PCSK4 CES3 LANCL3 CLEC2B FAM43A KRT15 IFITM10 RNF150 SIK1 ZNF214 IL7R KIAA1614 ID3 CCL2 ATP8A1 GP1BA HK2 MIMS1 P2RX6 PROC PDK1 ENKUR RSPH9 IL1B LRRK2 SMO VWDE SLC2A1 NEIL1 PPP1R15A EMILIN1 GPR146 PEX11G PRODH SLC2A3 ICAM5 ZNF658 GOLGA8N HCAR3 AMPD3 SCN2A FAT2 CRACDL SLAMF9 ZNF491 GDF6 H3C15 NPAS1 TNFAIP3 PIP5KL1 SPDYE21 GRHL3 VLDLR SLC25A34 TRIM66 FDXACB1 STC2 NFKBIA LY6K ZNF608 RNF175 CYP39A1 SLCO4A1 SEMA3G FZD8 C6orf163 TRIM36 ANKDD1B TRANK1 CCR10 FAM13C MXI1 ADM CLDN1 ADAM21 TET1 RHOJ OSBP2 APC2 PTPRJ USP2 RHEBL1 PTPRQ CSRNP3 LIF DUSP5 PTGS2 RHOBTB1 KLHL31 LMCD1 MTHFR GMNC PAPLN TRIM6 EFNA1 CCDC121 MAP1A CXCL2 ZNF418 VEGFA PID1 BLACAT1 STX1B IRAK2 H3C6 SEC16B HOXC11 SOD2 CIART H3C14 AQP11 LCA5L WDR31 SSUH2 TRAF1 DOCK3 FOXQ1 OR2A4 ARMCX4 FOSL1 OAS2 GPRC5D MYO18A CXCL6 NLRX1 DNAJC28 HCAR2 BCL2A1 SLC7A2 ITPRIP ACTBL2 HILPDA SLC26A1 FAM131B RELB SYNPO2 MORN3 SCNN1D ZNF554 TLR5 MC1R NEDD4L MAFB KYNU ESR1 GOLGA8K UBAP1L SLC12A8 ZNF425

Column: mSystems.00163-21-st001.xlsx-C_parapsilosis_MOI_11_6_óra-genes
Caption: Reviewer comments
Genes (69): FOSL1 DEPP1 TNIP3 SLC2A3 PFKFB3 ITGB3 ETV5 CNTNAP2 ENO2 HK2 TRIB1 SPRY4 FGF1 CIART SOX6 KSR1 FST PBX1 SLAMF9 STC2 TMEM158 STC1 CFAP92 MALL VAV3 BICDL2 SEC16B PRDM1 ERRFI1 PPP1R3C RTL9 RASL11B ADM ANKRD1 IGFBP5 HERPUD1 SERPINB13 ZNF540 PGF SLC2A14 ZBTB7C SLCO4A1 SPRY1 ANKRD37 CD14 MAP2K6 ASB2 B3GALT5 KDR SEMA3G ARK2C DOK7 APLN NLRP10 KLRC1 CHRNA10 F3 TCAF2 EGLN3 NDRG1 LMO1 PPFIA4 ICAM5 BHLHE40 KCTD11 HRNR STAR SEMA7A CA9

Column: mSystems.00163-21-st001.xlsx-C_parapsilosis_MOI_51_1_óra-row_names
Caption: Reviewer comments
Genes (52): KMO SPRY4 DUOX2 DUSP5 DUSP6 EDN1 RGL4 CCNB3 CCN2 TBC1D3L COXFA4L2 EGR1 FBLN5 H2BC11 BRICD5 PDGFRB PCDHGB3 CARD9 THNSL2 NRG2 DUSP4 CES3 ERRFI1 MAGIX BMP6 BSN SLC2A14 RFTN2 PTGS2 ACSBG1 PLA2G4C EDN2 PPP1R3B CLEC18C FOSL1 PLCB1 CCN1 TCEANC PTGER4 DUSP1 H2AC8 PSD KLB MGAT4A TNFAIP3 IER3 FOS FXYD3 THBS4 TTC9 JUN BHLHE40

Column: mSystems.00163-21-st001.xlsx-C_parapsilosis_MOI_51_6_óra-Identified_differentially_expressed_genes_DEGs_following_fungal_stimuli
Caption: Reviewer comments
Genes (204): ZNF713 TRPV4 LOX VEGFA RNF122 SMAD9 PTGES HS3ST3B1 HIF3A MX2 PPP1R3C TMEM45A IL15RA SLC45A1 LYRM9 SOX2 EDN2 TYRP1 TRIML2 TRAF3IP3 IRAG1 MALL APOL1 PFKFB4 FYB1 SLC6A8 PPP1R3B TCAF2 MCIDAS SLC2A3 PDCD2L COXFA4L2 SYT7 CDKN1C CNTF ABCA10 COA7 DDIT4 PDK1 KDR MKNK2 MARS2 C1QL1 ANGPTL4 AXIN2 MUC1 DEPP1 ARL10 MFAP5 PNO1 FGF11 RET PRDM1 BHLHE40 DCLK1 POFUT4 C3AR1 SCO2 CCNG2 LRRC66 PGF FAM162A PLAAT3 ADSS1 SLFN12L PPP1R3G PTP4A1 CAPN3 ZNF395 DCN H2BC11 CCN4 BNIP3L SLAMF9 DENND2A NKX3-2 BNIP3 LCE1F HCAR2 EFEMP2 EGLN3 PTPRN GPR146 UPK1A ANKZF1 STC2 NOP16 ADM APLN GLS2 CXCL14 GLDN ICAM5 RORA SNX33 LDHD ASB2 KCTD11 HHEX KIF12 B3GALT5 ARK2C IGFBP3 ITPR1 PAQR6 PTGS1 INSIG2 LIMCH1 TLR4 IL33R PDGFB ALDOC EYA1 SPRY1 DUSP2 ALDH3A1 CYP1B1 ERRFI1 BCAP29 CLYBL NBPF19 RRS1 PTGS2 ADAMTS15 HOXB9 GDPD3 VGLL3 NDRG1 CCDC17 SMAD6 CALHM5 NPNT CMKLR1 POU5F1 TUBAL3 PPARD C1QTNF2 INO80B KIF5A OVOL1 IZUMO4 LOXL2 PLOD2 ANG UFSP1 IGSF9 EGR1 ALOX12 SLC25A33 WNT10A ITGA5 CA3 MACC1 STC1 SPDYE5 AKR1B10 SLC2A1 DHRS3 CFAP96 VLDLR HK2 MGARP GAREM2 PFKFB3 HILPDA RHBDL1 NYAP1 INHBB CDHR2 CDK18 TDRD6 RASSF4 DBNDD1 ARG2 KSR1 SNAI3 MAGIX MXRA5 SPAG4 EDN1 KDM3A KANK3 PPFIA4 RASL11B FOS SLC2A14 KCNS2 MXI1 ANKRD37 PLD4 ENO2 CLDN14 CAMK2B PTPRB ITGB3 HOXD1 ARFGEF3 CA9 MNMIP1 BICDL2 MAP3K8 P4HA1 GPRC5A TFRC

Column: mSystems.00163-21-st003.xlsx-Cp1h_miR_targets-Unnamed_2
Caption: Reviewer comments
Genes (13): OVGP1 FYB1 CPEB3 ERBB4 ZNF20 TMEM170B NFKBIZ TUBB1 AKAP5 EGR1 SYT14 BCAP29 FOS

Column: mSystems.00163-21-st003.xlsx-Cp6h_miR_targets-Unnamed_2
Caption: Reviewer comments
Genes (56): RNF122 ARG2 PPP1R3C ZNF395 PPFIA4 POFUT4 ADSS1 ARK2C CNTF PGF HS3ST3B1 TMEM45A MXI1 DCN EDN1 KSR1 EDN2 NDRG1 IZUMO4 SLC2A3 COXFA4L2 C3AR1 PTP4A1 APLN IGSF9 PAQR6 ARL10 CXCL14 PFKFB4 CALHM5 RASSF4 KDM3A HCAR2 APOL1 BNIP3L ENO2 STC1 IL15RA SLC2A1 B3GALT5 EFEMP2 DHRS3 IGFBP3 MFAP5 GPRC5A TFRC SLC2A14 EGR1 BHLHE40 PPP1R3B LRRC66 EYA1 RASL11B ANGPTL4 SNX33 PTGS2

Column: mSystems.00163-21-st002.xlsx-Cp6h_miR_targets-Unnamed_2
Caption: Reviewer comments
Genes (12): DOK7 MALL ARK2C CFAP92 LMO1 TRIB1 ENO2 PFKFB3 RASL11B SEMA3G STC1 PBX1

Column: mSystems.00163-21-st004.xlsx-Ca6h_miR_targets-Unnamed_2
Caption: Reviewer comments
Genes (183): KLLN RGCC CALHM5 ID3 HDDC3 IL7R TRAM1L1 CXCL8 H3C6 VNN1 SCAMP5 LZTS1 ZNF30 ZNF774 SYNC PAG1 RFESD SLC7A2 TFPI2 PRKCQ ADM STOX2 CSRNP3 PGBD4 IER3 BMP2 CES3 ANK1 CRYAB LMCD1 DUSP5 ZNF491 CLDN1 SPRY3 TNFAIP2 RNF19B RHEBL1 ANKRD1 FBXO32 USP18 ACKR3 TFCP2L1 PLIN4 LHX4 UCP2 ANGPTL4 IGFBP5 PLAUR FOSL1 GMNC CCDC121 PTHLH PIGA EREG SCN2A ZSCAN31 NRIP2 SDC4 GPR3 CLEC2B ZNF736 CSGALNACT2 ANKRD65 CXCL5 WNT9A SPRY1 PDK1 LRRC34 KCNS2 ZKSCAN7 ZNF223 TIMP4 RASL11B ARHGAP28 GVQW3 TNIP1 FOSB ENO2 ZNF425 SLC2A10 NAMPT S1PR3 KRT15 EPHB3 ARL4A DUSP19 CYSRT1 TRIM6 NFKBIZ INKA2 IPMK KYNU LY6K GABRE ACTBL2 RASD2 KLHL3 ZNF697 GRHL3 STX11 MN1 PRDM1 STC1 ICAM1 NDRG1 ZNF607 VSNL1 NHLH2 USP51 ADAMTS15 MSX1 TRAF1 DUSP9 TMEM156 ZNF66 DMBT1 MC1R LIF CYP39A1 MAFF OAS2 CSF3 PHLDA1 C3orf52 HOXA4 LARGE2 PNRC1 PCDHGA12 ZBTB7C CCL2 PLOD2 SLC16A12 RNF24 AK7 ZNF546 DUSP6 ZNF488 C8orf48 KLF6 CCDC8 TNIP3 GLRX DHX58 IL1A OSBPL7 GPRC5A RNF144B RBP5 ZNF311 SPRY4 CATSPER2 NEB ZNF287 APLN PRKG2 ZSCAN23 EGLN3 PALMD PTX3 ITPRIP FOS PGF SLC9A5 ZBED3 FILIP1L STRADA CXCL3 EFNA1 DNAJC28 RND3 SLC2A3 ARG2 SLC2A11 TGFA DDR2 F2RL2 USP2 KDM7A PMAIP1 TRIB1 DDX47 PPP1R3B PIK3R3
